Source: Rummagene, which extracts columns of genes from supplementary tables. Genes are given as human symbols even where the study used another organism, and not in the table's order.

Genes (2228): A1BG, A1CF, AAK1, ABCA1, ABCA6, ABCB11, ABCB4, ABCC2, ABCC6, ABHD2, ABI1, ABL1, ABLIM1, ABLIM3, ABTB2, ABTB3, ACAA1, ACAA2, ACACA, ACAD11, ACADL, ACADM, ACADS, ACADSB, ACADVL, ACAT1, ACAT2, ACBD4, ACBD5, ACBD6, ACIN1, ACMSD, ACO1, ACOT12, ACOX2, ACSL4, ACSS3, ACTB, ACTG1, ACTN1, ACTN4, ACVR1, ACVR2A, ACYP2, ADAM10, ADAM2, ADAMTSL3, ADARB2, ADCY6, ADCY9, ADD1, ADD3, ADGRF5, ADGRG6, ADGRL2, ADGRL4, ADH4, ADH6, ADI1, ADIPOR2, ADK, ADRA1A, AFDN, AFF1, AFF3, AFF4, AFG1L, AFG2A, AFMID, AGAP1, AGBL2, AGBL3, AGFG1, AGFG2, AGL, AGMAT, AGMO, AGTR1, AGXT2, AHCY, AHR, AHSG, AIG1, AK3, AK4, AKAP13, AKAP9, ALAD, ALAS1, ALB, ALDH16A1, ALDH2, ALDH6A1, ALDH8A1, ALDH9A1, ALDOB, ALPK1, ALS2, AMACR, AMBRA1, AMPD2, AMT, ANAPC1, ANG, ANGPTL3, ANGPTL8, ANK3, ANKH, ANKIB1, ANKRD10, ANKRD12, ANKRD17, ANKRD28, ANKS1B, ANO6, ANP32B, ANTXR2, ANXA4, ANXA6, AOC1, AOPEP, AP2A2, AP3B1, APBB2, APC, APH1B, APLP2, APOA1, APOA2, APOA4, APOA5, APOB, APOC2, APOC3, APOE, APOF, APOH, APOM, APTX, AQP4, AQP9, AR, ARAP1, ARB2A, ARFGEF1, ARFGEF2, ARG1, ARHGAP10, ARHGAP12, ARHGAP21, ARHGAP26, ARHGAP29, ARHGAP35, ARHGAP42, ARHGAP5, ARHGEF10L, ARHGEF11, ARHGEF12, ARHGEF26, ARHGEF37, ARHGEF7, ARID1B, ARID2, ARID4B, ARIH1, ARL15, ARL6IP1, ARMC8, ARMH3, ARNT, ARSB, ARSG, ASAP1, ASCC1, ASCC3, ASCL1, ASGR2, ASH1L, ASPRV1, ASS1, ASTE1, ASXL1, ASXL2, ATAD2B, ATE1, ATF5, ATG5, ATG7, ATL2, ATOSA, ATP11A, ATP11C, ATP13A3, ATP2A2, ATP2B1, ATP5F1B, ATP5F1D, ATP5F1E, ATP5IF1, ATP5MC2, ATP5ME, ATP5MF, ATP5MG, ATP5MJ, ATP5MK, ATP5PB, ATP5PD, ATP7B, ATP8A1, ATP8B1, ATP9B, ATRN, ATRX, ATXN1, ATXN10, ATXN2, ATXN7, ATXN7L1, AUH, AUTS2, AVEN, B3GALT5, BABAM2, BAIAP2, BAIAP2L1, BAK1, BAZ2B, BBOX1, BBS4, BBS9, BBX, BCAS3, BCKDHB, BCL2, BCL2L13, BCL6, BCLAF1, BDH1, BIRC2, BIRC6, BLTP1, BLTP3B, BLVRB, BMPR2, BPTF, BRAF, BRD10, BRD2, BRD4, BRF1, BRI3, BRWD1, BTBD7, BTRC, C1R, C1S, C2CD5, C3, C4A, C8B, CA3, CA5A, CAAP1, CACNB2, CADPS2, CALCRL, CALD1, CALM1, CALM2, CALML4, CALR, CAMK1D, CAMK2A, CAMK2D, CAMK2N1, CAMKMT, CANX, CARMIL1, CASK, CAST, CAT, CBLB, CCAR1, CCDC125, CCDC149, CCDC18, CCDC47, CCDC50, CCDC6, CCDC80, CCDC81, CCDC91, CCDC93, CCL16, CCM2, CCNL1, CCNT2, CCS, CCSER1, CD14, CD164, CD247, CD44, CD74, CD81, CDC14A, CDC42BPA, CDC42BPB, CDC42SE2, CDH13, CDH2, CDIN1, CDK12, CDK13, CDK18, CDK6, CDKAL1, CELF1, CEMIP2, CEP112, CEP350, CEP83, CEP95, CERS6, CERT1, CES1, CFAP20DC, CFAP92, CFDP1, CFI, CFLAR, CGN, CGNL1, CHCHD10, CHCHD2, CHCHD3, CHD1, CHD1L, CHD2, CHD6, CHD7, CHD9, CHKA, CHRM3, CHST9, CHSY3, CLASP1, CLCN5, CLDN14, CLEC16A, CLEC1A, CLEC2D, CLEC4G, CLINT1, CLIP1, CLK1, CLK4, CLMN, CLOCK, CLU, CLUH, CLYBL, CMC1, CMSS1, CMTM6, CMTM8, CNKSR3, CNNM2, CNOT1, CNOT12, CNOT2, CNOT4, CNTNAP2, COASY, COBLL1, COG5, COL18A1, COL27A1, COMMD1, COMMD10, COP1, COPG2, COPS9, COXFA4, CPB2, CPEB2, CPEB3, CPEB4, CPED1, CPN1, CPNE8, CPPED1, CPQ, CPS1, CPSF6, CPT1A, CRADD, CREB3L2, CREB3L3, CREBRF, CREG1, CRELD2, CREM, CRLS1, CROT, CRPPA, CRY2, CRYL1, CSNK1A1, CSNK1D, CSNK1G1, CSNK2A1, CSPP1, CSTF3, CTDSPL, CTIF, CTNNA1, CTNNA3, CTNND1, CTSO, CTTNBP2, CUL1, CUL2, CUL3, CUL4A, CUL5, CUX1, CUX2, CWC27, CXCL12, CYLD, CYRIB, DAAM1, DAG1, DAPK1, DAZAP1, DBI, DCAF5, DCAF6, DCAF8, DCBLD1, DCP2, DCTD, DCUN1D1, DDC, DDI2, DDIT4, DDRGK1, DDX10, DDX17, DDX39B, DDX5, DECR1, DENND10, DENND11, DENND1A, DENND2A, DENND2B, DENND4A, DENND5B, DENND6A, DENND6B, DEPDC7, DEPTOR, DERA, DGKB, DGKD, DGKZ, DGLUCY, DHCR24, DHTKD1, DHX36, DIAPH1, DIAPH2, DIAPH3, DIO1, DIP2A, DIP2C, DIS3L, DIS3L2, DISP1, DLG1, DLG2, DMAC2, DMD, DMGDH, DMXL1, DNAJC1, DNAJC7, DNHD1, DOCK1, DOCK4, DPF2, DPF3, DPP4, DPY19L1, DPYD, DPYS, DST, DTNB, DVL1, DYM, DYNC2H1, DYNLL2, DYSF, EBPL, ECH1, ECHDC1, ECHS1, ECI2, ECPAS, EDEM1, EDF1, EEF1B2, EEF1D, EEF1G, EEF2, EEF2K, EEPD1, EFCAB11, EFNA1, EGFL7, EGFR, EGLN1, EHBP1, EHHADH, EIF1, EIF2AK3, EIF2B3, EIF2S2, EIF3A, EIF4A2, EIF4EBP2, EIF4G2, EIF4G3, EIF5, ELAPOR2, ELF1, ELF2, ELK3, ELL2, ELMO1, ELOB, ELOVL6, ELP3, ELP4, EMC2, EMCN, EMID1, EML4, ENTPD4, ENTREP1, EP300, EPAS1, EPB41, EPB41L5, EPC1, EPC2, EPG5, EPHA1, EPHX1, EPHX2, EPM2AIP1, EPN1, EPPK1, EPS8, ERBIN, ERC1, ERG, ERN1, ERP29, ERP44, ESRP2, ETFB, ETHE1, ETNK1, ETNPPL, ETS1, ETV1, ETV6, EVA1B, EVA1C, EVI5, EWSR1, EXOC2, EXOC3L4, EXOC4, EXOC6, EXOC6B, EXT1, EYS, F11, F12, F2, FABP1, FADS1, FADS2, FADS6, FAF1, FAHD2A, FAM107B, FAM117B, FAM13A, FAM149A, FAM149B1, FAM168A, FAM193A, FAM228B, FARP1, FARS2, FAT3, FAU, FBP1, FBXL17, FBXL20, FBXL7, FBXO21, FBXO22, FBXO31, FBXO34, FBXW2, FBXW5, FBXW7, FBXW8, FCGRT, FCHO2, FCHSD2, FDFT1, FDPS, FER, FERMT2, FGA, FGB, FGD4, FGF14, FGFR2, FGG, FGGY, FGL1, FHIP1A, FHIT, FIG4, FIGN, FKBP11, FKBP2, FKBP5, FLNB, FLT1, FLT4, FMNL2, FMO1, FMO4, FMO5, FMR1, FNBP1, FNBP4, FNDC3A, FNDC3B, FNIP1, FOCAD, FOXJ3, FOXN2, FOXN3, FOXO1, FOXO3, FOXP1, FOXP2, FOXRED1, FRMD1, FRMD4B, FRS2, FTCD, FTCDNL1, FTH1, FTL, FTO, FUBP1, FUOM, FURIN, FUS, FXR1, FXYD1, G3BP2, G6PC1, GAB1, GABARAPL1, GABPB1, GABRB1, GALK2, GALNS, GALNT2, GAMT, GANAB, GAPDH, GAREM1, GARRE1, GAS2, GATM, GBE1, GBF1, GC, GCFC2, GCGR, GCLC, GCNT2, GDAP2, GFOD1, GGCX, GGH, GGNBP2, GGT5, GHITM, GHR, GIGYF2, GIT2, GK, GLCCI1, GLDC, GLG1, GLI3, GLIS3, GLO1, GLS2, GLT1D1, GLUD1, GLUL, GLYR1, GNAS, GNG12, GNG5, GOLGA2, GOLGA4, GOLIM4, GOT1, GOT2, GPAM, GPAT3, GPATCH2, GPATCH8, GPBP1, GPBP1L1, GPC3, GPC6, GPD1, GPHN, GPM6A, GPR176, GPR39, GPRASP1, GPX3, GRAMD1C, GRAMD2B, GRB10, GRB14, GRB2, GRIA3, GRID2, GRM1, GSE1, GSK3B, GSR, GSTZ1, GTF2B, GTF2I, GUCD1, GYG2, GYS2, H6PD, HACD2, HACL1, HACL2, HADHA, HADHB, HAL, HAO1, HAO2, HBP1, HDAC1, HEATR3, HECTD1, HECTD4, HELZ, HERC1, HERC3, HERC4, HGF, HGFAC, HIBADH, HINT1, HINT2, HIPK2, HIVEP2, HLCS, HMBOX1, HMGB1, HMGCL, HMGCR, HMGCS1, HNF4A, HNRNPA2B1, HNRNPA3, HNRNPC, HNRNPH1, HNRNPH3, HNRNPL, HNRNPM, HNRNPR, HOMER1, HOOK1, HOOK3, HPCAL1, HPSE2, HPX, HRG, HS2ST1, HS6ST1, HSD11B1, HSD17B10, HSD17B13, HSD17B2, HSDL2, HSF1, HSP90AB1, HSPA1A, HSPA9, HSPB1, HSPD1, HSPE1, HUWE1, IARS1, IBTK, IDH1, IDI1, IDO2, IFI6, IFNAR2, IFNGR1, IFT25, IFT54, IFT88, IGF1R, IGFBP1, IGFBP2, IGFBP4, IGFBP7, IL16, IL1R1, IL1RAPL2, IL34, IL4R, IL6R, IL6ST, ILRUN, IMMP2L, INO80, INPP4B, INSIG1, INSIG2, INSR, INSYN1, INTS6, IQGAP2, IREB2, IRF2, IRF2BP2, IRS1, ISCU, ITCH, ITFG1, ITGA1, ITGA9, ITGB1, ITGB5, ITIH1, ITIH2, ITIH3, ITIH4, ITM2B, ITPR2, ITSN1, IWS1, JADE1, JAK1, JAK2, JARID2, JMJD1C, KALRN, KANK1, KANK2, KANSL1, KANSL1L, KAT2B, KAT6A, KAT6B, KCNK5, KCNN2, KCNT2, KDM1B, KDM2A, KDM4C, KDM6A, KDR, KHK, KIAA0232, KIAA0825, KIAA1191, KIAA1217, KIAA1671, KIF13A, KIF13B, KIF16B, KLB, KLC1, KLF12, KLF15, KLF9, KLHDC10, KLHL13, KLHL2, KLHL3, KLKB1, KMO, KMT2A, KMT2C, KMT2E, KMT5B, KNG1, KPNA1, KRT18, KRT8, KRTCAP2, KYAT1, KYAT3, KYNU, LACTB2, LAMB3, LAMP1, LAMP2, LANCL2, LAPTM4A, LAPTM4B, LARGE1, LARP1, LARP1B, LARP4, LCAT, LCOR, LDB2, LDHB, LDLR, LDLRAD3, LEAP2, LECT2, LENG9, LEPR, LGMN, LGR4, LHFPL3, LIFR, LIMA1, LIMD1, LIN52, LIN7A, LIPC, LIPG, LMAN1, LMAN2, LMBR1, LNX2, LONP2, LPCAT3, LPGAT1, LPIN2, LRBA, LRCH1, LRCH3, LRG1, LRIG1, LRMDA, LRP1, LRP1B, LRP6, LRRC8D, LRRFIP1, LSM14A, LSMEM2, LTC4S, LTO1, LUC7L, LUC7L3, MACF1, MACROD2, MAEA, MAF, MAGI1, MAGI3, MAMLD1, MAN1A1, MAN1A2, MAN1C1, MAN2A1, MANEA, MAP2K3, MAP2K4, MAP2K5, MAP2K6, MAP3K13, MAP3K2, MAP3K20, MAP3K21, MAP3K5, MAP4, MAP4K4, MAP7, MAPK14, MAPK9, MAPKAP1, MAPRE2, MARCHF3, MARCHF6, MARCHF7, MARCHF8, MARF1, MARK3, MASP1, MAST2, MAST4, MAT1A, MAT2A, MB21D2, MBNL1, MBNL2, MBNL3, MCC, MCCC1, MCCC2, MCFD2, MCOLN2, MCPH1, MCTP2, MCU, MDN1, ME3, MED13, MED13L, MED14, MED27, MEF2A, MEF2D, MEIS1, MEIS2, MEST, MET, METAP1D, METTL15, METTL4, MFF, MFSD8, MGA, MGAT4A, MGAT5, MGMT, MGRN1, MGST1, MGST2, MGST3, MIA2, MIA3, MICALL2, MICU1, MICU2, MIER1, MINK1, MIPOL1, MITF, MKLN1, MLEC, MLKL, MLLT10, MLLT6, MLXIPL, MMAA, MMS19, MMUT, MOB3B, MOCOS, MOCS1, MON2, MORC1, MORC4, MORF4L1, MORF4L2, MOXD1, MPC1, MPDZ, MPHOSPH8, MPST, MRC1, MRNIP, MRPS26, MRTFB, MSH3, MSI2, MSMO1, MSRA, MSRB1, MSRB3, MTARC1, MTARC2, MTDH, MTF2, MTM1, MTMR10, MTMR3, MTMR4, MTMR7, MTR, MTSS1, MTUS1, MYADM, MYBPC3, MYCBP2, MYH14, MYH9, MYL6, MYLK, MYO10, MYO18A, MYO1B, MYO1D, MYO1E, MYO5B, MYORG, N4BP2, N4BP2L1, N4BP2L2, NAALADL2, NAB1, NACA, NADK, NADK2, NAMPT, NARS2, NAV2, NBAS, NBEAL1, NBN, NBR1, NCK1, NCKAP1, NCKAP5, NCOA1, NCOA2, NCOA6, NCOA7, NDFIP1, NDRG2, NDST1, NDUFA11, NDUFA13, NDUFA3, NDUFAF2, NDUFB10, NDUFB2, NDUFB3, NDUFC1, NDUFS5, NEBL, NECTIN3, NEDD4L, NEK11, NEK7, NEMP2, NEO1, NEU2, NF1, NFAT5, NFATC3, NFE2L1, NFE2L2, NFIA, NFIB, NFIC, NFX1, NFYC, NGEF, NHERF1, NID1, NIF3L1, NIPBL, NIPSNAP1, NKTR, NLK, NMD3, NME7, NMRK1, NNT, NOL10, NOSTRIN, NOTCH2, NPEPPS, NPFFR2, NPLOC4, NPNT, NPR3, NPTN, NR1H3, NR1H4, NR1I2, NR2C2, NR2F1, NR2F6, NR3C1, NRDC, NRG3, NRIP1, NRL, NRP1, NSD1, NSD3, NSMCE2, NSRP1, NT5C2, NT5C3A, NUCB1, NUCKS1, NUCLEOLIN, NUDT6, NUFIP2, NUGGC, NUMA1, NUMB, NUP214, NUPR1, NVL, NXPE4, OAZ1, OGA, OGDH, OGT, OIT3, OLA1, ONECUT1, ONECUT2, OPHN1, ORC4, ORMDL3, OSBPL1A, OSBPL3, OST4, OTUD4, OTUD5, OXR1, P3H1, P4HA1, P4HB, PABPC1, PACSIN3, PAFAH1B1, PAFAH2, PAH, PAK2, PALM2AKAP2, PALM3, PALS2, PAN3, PAPOLA, PAPSS2, PAQR8, PARD3, PARN, PARVA, PATJ, PAWR, PAX8, PBLD, PCBD1, PCCA, PCDH7, PCF11, PCGF5, PCK1, PCM1, PCMTD2, PCNX1, PCNX2, PCSK5, PCSK6, PCSK9, PCYT2, PDCD4, PDE3B, PDE4D, PDE5A, PDE8A, PDE8B, PDGFC, PDIA3, PDIA4, PDIA5, PDLIM5, PDS5A, PDSS2, PEAK1, PEBP1, PEG10, PEG3, PELI1, PEMT, PER1, PER2, PER3, PEX14, PEX5, PEX5L, PFKFB1, PFN1, PGR, PGRMC1, PGRMC2, PHACTR2, PHACTR4, PHC3, PHF14, PHF20L1, PHF21A, PHF3, PHKB, PHLDB2, PHLPP1, PHTF2, PHYH, PI4K2A, PIAS1, PICALM, PID1, PIGL, PIK3R1, PIP5K1A, PIR, PITPNC1, PJA2, PKD1, PKD1L3, PKHD1, PKN2, PKP4, PLA2G4B, PLCB1, PLCG2, PLCL2, PLD1, PLEC, PLEKHA4, PLEKHA5, PLEKHA6, PLEKHM3, PLG, PLPP3, PLPPR1, PLXNA2, PLXNA4, PLXNB1, PLXND1, PM20D1, PNISR, PNN, PNPLA2, PNPLA3, PNPLA4, PNRC1, POFUT3, POLR2L, PON1, PPA2, PPARA, PPARGC1A, PPDPF, PPFIBP1, PPFIBP2, PPHLN1, PPIA, PPIP5K2, PPM1K, PPP1R10, PPP1R12A, PPP1R12B, PPP1R1A, PPP1R9A, PPP2R2A, PPP2R2B, PPP2R3A, PPP2R5A, PPP2R5E, PPP3CA, PPP4R3A, PPP5C, PPP6R2, PPP6R3, PRDX3, PRDX5, PRDX6, PRKAG2, PRKAR2A, PRKCA, PRKCE, PRKCH, PRKD2, PRKDC, PRKG1, PRKN, PRLR, PRMT3, PROC, PROS1, PROX1, PRP4K, PRPSAP2, PRR14L, PRR16, PRRC2A, PRRC2C, PRRG1, PSAT1, PSD3, PSEN1, PSMB4, PSMD14, PSMD9, PSME1, PSME4, PSPC1, PTBP1, PTBP2, PTBP3, PTCD3, PTEN, PTGR1, PTMA, PTMS, PTPN12, PTPN2, PTPN21, PTPN3, PTPN9, PTPRB, PTPRD, PTPRF, PTPRG, PTPRJ, PTPRK, PTPRM, PUM1, PUM2, PYROXD2, QDPR, QKI, QSER1, QSOX1, QTMAN, R3HCC1L, R3HDM1, R3HDM4, RAB10, RAB17, RAB20, RAB30, RAB3GAP1, RABEP1, RABGAP1, RABGAP1L, RABGEF1, RACK1, RAD23B, RAD50, RAD51B, RAD54L2, RAI14, RALGAPA2, RALGPS1, RALGPS2, RAMP1, RANBP17, RANBP3, RANBP3L, RAP1A, RAPGEF2, RAPGEF5, RAPGEF6, RAPH1, RARB, RARRES2, RASA1, RASAL2, RASGEF1B, RASSF3, RASSF8, RB1CC1, RBBP6, RBFA, RBFOX2, RBKS, RBM12, RBM25, RBM26, RBM39, RBM47, RBM5, RBM6, RBMS1, RBMS3, RBP4, RBPJ, RBPMS, RC3H1, RCAN2, RCL1, RDX, RELN, RERE, RERG, RETSAT, REV1, REV3L, REXO4, RFTN1, RFX3, RFX7, RGL1, RGN, RGS6, RHOBTB1, RHOT1, RICTOR, RIMBP2, RIMS1, RIN2, RIPK1, RNASE4, RND3, RNF10, RNF122, RNF128, RNF13, RNF144A, RNF152, RNF169, RNF181, RNF185, RNF19A, RNF213, RNF216, RNF217, RNF4, RNGTT, RNLS, RNMT, RNPC3, ROBO2, ROCK2, ROMO1, RORA, RPAP2, RPL10, RPL10A, RPL11, RPL12, RPL13, RPL13A, RPL14, RPL15, RPL17, RPL18, RPL18A, RPL19, RPL21, RPL22, RPL23, RPL23A, RPL24, RPL26, RPL27, RPL27A, RPL28, RPL29, RPL3, RPL30, RPL31, RPL32, RPL34, RPL35, RPL35A, RPL36, RPL37, RPL37A, RPL38, RPL39, RPL4, RPL5, RPL6, RPL7, RPL7A, RPL8, RPL9, RPLP0, RPLP1, RPLP2, RPN1, RPRD2, RPS11, RPS12, RPS13, RPS14, RPS15, RPS15A, RPS16, RPS17, RPS18, RPS19, RPS2, RPS20, RPS21, RPS23, RPS24, RPS25, RPS26, RPS27, RPS27A, RPS27L, RPS28, RPS29, RPS3, RPS3A, RPS4X, RPS5, RPS6, RPS6KB1, RPS7, RPS8, RPS9, RPSA, RPTOR, RRBP1, RREB1, RRP1, RSF1, RSRC1, RSRC2, RSRP1, RTN4, RUSC2, S100B, SACM1L, SAFB2, SALL1, SAMM50, SAMTOR, SAR1B, SARDH, SASH1, SBF2, SBNO1, SBNO2, SC5D, SCAF11, SCAF8, SCAMP1, SCAPER, SCARB1, SCARB2, SCD, SCFD2, SCLY, SCMH1, SCML4, SDC1, SDC2, SDCCAG8, SDF4, SDHA, SDHB, SDHC, SEC16A, SEC16B, SEC24A, SEC24C, SEC24D, SEC31A, SEC61B, SEC61G, SEC62, SEC63, SECISBP2, SEL1L, SELENOO, SELENOP, SELENOS, SEMA4G, SENP6, SEPHS2, SEPTIN10, SERBP1, SERF2, SERINC5, SERPINA1, SERPINA10, SERPINA11, SERPINA4, SERPINA5, SERPINC1, SERPIND1, SERPINF1, SERPINF2, SERPING1, SESTD1, SETD2, SETD3, SETD4, SETD5, SETDB1, SF1, SF3B1, SF3B3, SFMBT1, SFMBT2, SGK2, SGMS1, SGSM3, SH2D4A, SH3D19, SH3GLB2, SH3RF1, SH3RF2, SHANK2, SHB, SHFL, SHMT1, SHOC2, SHPRH, SHROOM2, SHROOM3, SIGMAR1, SIK2, SIK3, SIL1, SIPA1L1, SIPA1L3, SKAP2, SKIC3, SKP1, SLC10A7, SLC13A3, SLC15A1, SLC16A10, SLC16A12, SLC16A6, SLC17A1, SLC17A5, SLC20A2, SLC22A1, SLC22A7, SLC23A1, SLC23A2, SLC24A3, SLC25A13, SLC25A21, SLC25A22, SLC25A25, SLC25A26, SLC25A28, SLC25A3, SLC25A37, SLC25A38, SLC25A4, SLC25A6, SLC27A5, SLC2A2, SLC2A4RG, SLC30A10, SLC30A9, SLC33A1, SLC35D1, SLC35D2, SLC37A4, SLC38A10, SLC38A4, SLC38A9, SLC39A11, SLC39A5, SLC39A8, SLC41A2, SLC41A3, SLC49A3, SLC4A4, SLC66A2, SLC6A11, SLC7A2, SLC8A1, SLC9A8, SLC9A9, SLCO2B1, SMAD1, SMAD3, SMARCA2, SMC6, SMCHD1, SMCO4, SMG1, SMG6, SMG7, SMO, SMOC1, SMYD3, SMYD4, SND1, SNRK, SNRNP200, SNRNP48, SNRNP70, SNTB1, SNTB2, SNURF, SNX13, SNX14, SNX24, SNX29, SNX30, SOD1, SOD2, SON, SORBS1, SORBS2, SORD, SORL1, SOS1, SOS2, SOX5, SOX6, SP100, SPAG16, SPAG7, SPAG9, SPATA13, SPATS2L, SPC25, SPEN, SPIDR, SPIN1, SPINK8, SPON2, SPPL3, SPR, SPRED1, SPRED2, SPRING1, SPTAN1, SPTBN1, SRBD1, SRD5A2, SREBF2, SREK1, SRGAP2, SRGAP3, SRPK2, SRRM1, SRRM2, SRSF1, SRSF11, SRSF2, SRSF4, SRSF5, SRSF6, SSBP3, SSH2, SSR3, SSR4, ST3GAL1, ST3GAL3, ST6GAL1, ST7, ST7L, STAB1, STAB2, STAG1, STAG2, STARD13, STARD3NL, STAT2, STAT3, STAU2, STBD1, STIM1, STK25, STK3, STK38L, STK39, STOM, STRN3, STS, STX16, STX18, STX5, STX8, STXBP4, SUCLG1, SUCLG2, SUGCT, SUGP2, SULT1E1, SULT2A1, SUN2, SUPT20H, SUPT3H, SUSD4, SUSD6, SVIL, SWT1, SYBU, SYNE1, SYNE2, SYNJ1, SYVN1, TAF15, TAF1D, TAFA1, TANC1, TANK, TAOK1, TAOK3, TAPT1, TARBP1, TARS1, TASOR, TASOR2, TASP1, TAT, TAX1BP1, TBC1D12, TBC1D14, TBC1D5, TBCCD1, TBL1XR1, TCAIM, TCEAL8, TCF12, TCF25, TCF4, TCF7L1, TCF7L2, TDO2, TEAD1, TEC, TEK, TENM1, TENM3, TENT4B, TET2, TEX2, TF, TFDP2, TFG, TFR2, TGFBR2, TGOLN2, THADA, THOC1, THOC2, THRAP3, THRB, THSD7A, TIA1, TIMP3, TJP1, TLE1, TLE4, TLK1, TLK2, TLN2, TM4SF4, TM6SF2, TM7SF2, TM9SF2, TMBIM1, TMBIM6, TMC1, TMCC1, TMED2, TMED9, TMEM108, TMEM117, TMEM123, TMEM131, TMEM135, TMEM144, TMEM150C, TMEM184A, TMEM205, TMEM243, TMEM33, TMEM41B, TMEM59, TMEM63A, TMEM87A, TMEM97, TMPRSS6, TMSB4X, TMT1A, TMTC2, TNFSF10, TNIK, TNKS, TNPO1, TNRC6A, TNRC6B, TNS1, TNS2, TNS3, TOB2, TOMM20, TOP1, TOR1AIP1, TP53INP1, TPD52, TPK1, TPP2, TPRG1, TPST1, TPT1, TRA2A, TRA2B, TRAFD1, TRAM1, TRAM2, TRANK1, TRAPPC2L, TRAPPC9, TRIM25, TRIM33, TRIM44, TRIO, TRIP11, TRIP12, TRIQK, TRPM5, TRPM7, TSHZ2, TSKU, TSPAN12, TSPAN3, TSPAN33, TSPAN9, TSPOAP1, TST, TTC13, TTC17, TTC28, TTC3, TTC39B, TTC6, TTLL5, TTR, TUBGCP2, TULP3, TULP4, TUT4, TUT7, TXLNG, TXN, TXNDC11, TXNDC17, UACA, UAP1, UBAC2, UBAP1, UBAP2, UBAP2L, UBB, UBC, UBE2E1, UBE2E3, UBE2F, UBE2H, UBE2K, UBE2R2, UBE2T, UBE2W, UBE3A, UBE3C, UBE3D, UBE4B, UBL3, UBL5, UBR1, UBR2, UBR4, UBR5, UGGT1, UGP2, UGT3A2, ULK1, UMAD1, UNC13C, UNCX, UNK, UPF2, UPP2, URAD, UROC1, USO1, USP10, USP15, USP20, USP25, USP32, USP34, USP38, USP40, USP47, USP6NL, USP7, USP9X, UST, VAMP8, VAV2, VCAM1, VCL, VEZT, VKORC1, VMP1, VPS13A, VPS13B, VPS13C, VPS13D, VPS35L, VPS41, VPS53, VPS8, VTI1A, VTN, VWA3B, VWA8, VWCE, WAC, WASF3, WASL, WBP1L, WDFY2, WDFY3, WDFY4, WDR20, WDR26, WDR43, WDR7, WDR70, WDR89, WIPF2, WRN, WSB1, WWC1, WWOX, WWP1, XBP1, XDH, XKR9, XNDC1N, XPC, XPO4, XRN1, XYLB, YAF2, YAP1, YBX1, YES1, YPEL2, YTHDC1, YWHAE, ZBTB16, ZBTB20, ZBTB38, ZBTB48, ZC3H11A, ZC3H13, ZC3H7A, ZC3H7B, ZCCHC14, ZCCHC2, ZCCHC24, ZCCHC7, ZDHHC14, ZDHHC17, ZDHHC20, ZDHHC7, ZEB1, ZER1, ZFAND3, ZFAND6, ZFC3H1, ZFHX4, ZFP3, ZFPM2, ZFR, ZFTRAF1, ZFX, ZHX2, ZHX3, ZMYM2, ZMYM5, ZMYND15, ZMYND8, ZNF12, ZNF148, ZNF280D, ZNF300, ZNF385B, ZNF395, ZNF407, ZNF438, ZNF609, ZNF638, ZNF644, ZNF654, ZNF704, ZNRF1, ZNRF2, ZNRF3, ZRANB2, ZRANB3, ZZZ3
Column: 12864_2026_13137_MOESM1_ESM.xlsx-Supplement_Table_S8-gene

Genes (54): AGRN, AGT, ANGPTL1, ANGPTL4, APOA1, APOA2, APOB, APOE, APP, BMP5, C3, C5, CADM1, CDH1, CDH2, CLDN1, CLDN2, COL4A2, COL4A4, COL6A3, COL6A5, EFNA1, F2, FGF1, FLRT2, FLRT3, FN1, HGF, HSPG2, IGF2, IL34, LAMA1, LAMA2, LAMB1, LAMB3, LAMC1, LGALS9, LRRC4C, NRXN3, PLG, PROC, PROS1, PTN, PTPRM, RARRES2, RELN, SEMA4D, SEMA4G, SEMA6A, TENM1, THBS1, THBS2, TNFSF10, VTN
Column: 12864_2026_13137_MOESM1_ESM.xlsx-Supplement_Table_S12-ligand

Paper: PMC13647604 (part 2 of 3)
